Source: Rummagene, which extracts columns of genes from supplementary tables. Genes are given as human symbols even where the study used another organism, and not in the table's order.

Genes (26): ABHD17A, ABHD17B, ABHD17C, ZDHHC1, ZDHHC11, ZDHHC12, ZDHHC13, ZDHHC14, ZDHHC15, ZDHHC16, ZDHHC17, ZDHHC18, ZDHHC19, ZDHHC2, ZDHHC20, ZDHHC21, ZDHHC22, ZDHHC23, ZDHHC24, ZDHHC3, ZDHHC4, ZDHHC5, ZDHHC6, ZDHHC7, ZDHHC8, ZDHHC9
Column: joces-136-260629-s1.pdf-7-Primer_for
Caption: 23 ZDHHC enzymes, good antibodies were identified for ZDHHC2, ZDHHC5, ZDHHC6, ZDHHC8 and ZDHHC9 (**Fig. S1**)  Click here for additional data file

Paper: PMC10113885
